Source: Rummagene, which extracts columns of genes from supplementary tables. Genes are given as human symbols even where the study used another organism, and not in the table's order.

Genes (1966): CHCHD5, COL13A1, DCAF4L1, RXRG, VEPH1, EVA1C, TMEM125, ZCCHC2, SH3RF3, PPP1R14A, WDR18, NDP, GRIP1, PHETA2, TTC12, MID1, KIDINS220, IL13RA2, NEIL1, GRIP2, HCLS1, CCDC80, LRRC73, MAG, FAM124A, VASH1, MOXD1, SRSF12, RTN4RL1, MRPS30, DYRK2, NECAB1, CPN2, STAB1, GPD1, SLC7A3, NEFH, HLA-DPB1, CBLN2, ZSCAN12, POLR2F, SV2B, GRIN2B, GRIK3, KNOP1, NDRG2, TNNC2, ADAP2, SAMD14, IGSF9B, ASPRV1, MMP11, HSPA2, SUPT20H, TDRD5, ALDH1L2, AREG, CFAP91, SUSD4, RRAS2, IGFBPL1, QDPR, NEURL1B, LRFN1, NRIP3, NES, CDK5R2, ITGA2, DEGS1, PTGIS, MACROH2A2, RAVER2, NEK11, CYP26B1, ZC4H2, MKLN1, MT1HL1, PTGS1, RDH10, GRHL2, DLX1, NIPAL4, FAP, KLHL13, C1GALT1C1, MYBL1, STAC, DGKZ, NUDT7, CMTM5, GRIA1, SYTL5, YBX1, PLXND1, ASB9, ADORA3, DPYD, COCH, CISD3, TTYH2, TMEM229B, CPEB3, GJC1, STAT6, PFKFB4, ROBO2, GTF2A2, MYB, TOR1AIP2, ACTG2, SIAH3, SCN3A, ZNF365, IL27RA, FPR2, CREB3L1, KCNAB2, ASIC1, KLHL23, OLFML3, LPL, PLPPR2, SPAG6, BACH2, COL1A1, SLC7A11, SNX22, PCBD1, BTNL9, ZBTB8A, LGI2, AEBP1, RSPH9, TJAP1, CYTIP, RAB7B, PACS2, CDH26, MSRB3, IRF5, TESK2, DCLK3, DACT1, PDE7B, C8orf34, LYRM7, PRAG1, SLC44A5, ZNF599, MBNL2, VAV2, SYT14, SLC60A1, CFAP58, CFAP45, TMC6, MAPT, ABHD12B, DAB2, ANGEL1, SLC35F4, C17orf75, SMG1, TBC1D14, EPB41L4B, BRCA1, CALCOCO2, GALNT15, OAS1, CD36, MYO3A, LCNL1, HDHD5, FXYD6, LY6G6D, CARMIL3, KRT222, PTP4A3, DHCR7, NFIB, SRGAP1, ICAM5, JAZF1, RHCG, SNX16, TMEM50B, PFN4, PTH2R, FRAS1, CYB561A3, MARCHF1, MAL, PTPN3, CMTM7, TAF4B, MAST3, BUB1, HAPLN3, STXBP5L, TGFB2, CLHC1, GPNMB, MFSD2A, USP12, RIMS3, SHROOM1, VMP1, PIP4K2A, GRAMD1C, PIK3R2, MIOS, SH2D5, SMTNL2, CRH, WNT5A, WEE1, ZNF697, NMU, TM6SF1, TRIM27, UGT8, KPTN, IGF2BP3, BLZF1, SLC27A3, PROK2, TWIST1, MYOF, MAPK7, ITPA, CDR2, ERFE, CDK6, GHR, CBX7, ZNF324B, XG, LRBA, SORBS2, YPEL2, YBX2, PYROXD1, NCAN, USF3, DUSP1, TNFSF13, HAPLN1, FARP2, IGLON5, AGAP2, BHLHE41, ZNF300, MLF1, GNB4, PLS1, PLPP2, CRHBP, MCOLN1, COL26A1, NLGN4X, RAMAC, SYNJ2, ZNF346, SLC25A13, SUSD5, FOSB, CAPN14, STK38L, ENDOD1, ECM1, IRAK2, PLXNA3, PKP1, GSKIP, BMP5, L1TD1, USP53, IFIT1, C5, PYCR1, RASD1, SYNDIG1L, HHATL, CIRBP, HECW2, OVOL2, ZNF606, SESN3, MEX3B, RDX, TRIO, BCL9L, ROPN1B, SPIRE2, NUP153, CDCA7, TPH1, PCDH17, B9D1, CYP27A1, TPGS2, VASH2, CRYBB1, PTER, RUFY3, DDX54, GCNA, MLLT6, CD24, HTR3A, GLRA2, PLEKHA2, SULT1E1, TP53I11, ACSM5, RBBP8, IFFO1, PKP2, ALKAL2, LUZP1, MEIOB, VAX2, AGTPBP1, ANKRD35, NOD2, CEP19, TSKU, ABCA8, DLG3, NCAPH, IL12RB2, TET3, SH3BGRL2, LRRC42, NPNT, HAPLN2, REC8, LSP1, SEZ6L, ATAD2, SLC3A1, KIRREL1, CD48, ZMYND12, SAMSN1, TMEM74, ACER3, SGMS2, MATN3, NUP58, NFE2L3, NR1D2, SIGMAR1, SHISA3, CMYA5, FHL2, ASPA, SNRPN, LRTOMT, FAM107A, NPHP3, FAR2, DECR1, ST18, GPC5, UBTD2, UCP2, RAB36, SYT12, DIO2, KCNA6, WAC, COL22A1, FCGR3B, IFFO2, ARAF, TOM1L1, SLCO3A1, MYD88, GPR155, FBLN2, TRPM3, TSLIG2, CRYBB2, ISCU, ADCY9, AKT3, SDC4, SEPTIN9, SEZ6, GPR62, CHEK1, GSK3B, GJD3, MARK1, DRAXIN, DPYSL4, TREML1, KCNE5, SLC29A4, TPD52, KRABD5, IGFBP4, TAGLN2, AK2, GNG2, C1S, IGSF21, ZNF483, EGFLAM, PLCL1, KCTD13, S1PR5, CTSV, TMEM54, IL20RA, TNFAIP6, SBSPON, TDRD6, DSC2, CXCL12, KCTD1, NID1, PAK6, AFG2B, STIMATE, BACE2, DENND2C, CASZ1, UNK, NHLH2, SERPINB9, NQO1, ARHGDIA, CCBE1, TBX3, DPF1, FARP1, DCN, CLEC3B, ZBTB34, TPM4, L3MBTL4, PLEKHH1, DMGDH, RIF1, CORO6, RBP1, NEUROD2, GTF3C3, MMP2, CMKLR1, NKAIN1, PMEPA1, FKBP5, YPEL1, HSPA1A, MAP7, TYMS, CCDC121, HIP1, AFF3, CORO1A, EZH2, ARHGEF10, ARID3B, ESYT3, AAMDC, FEM1C, ZXDC, VPS8, SERPINH1, TOMM34, LYN, HDC, SEPTIN6, TFPI, TXLNB, GRIN3A, LIX1, PCDH15, PATZ1, SFR1, PACRGL, HIPK2, PHTF2, NRG1, ARMC12, ACSS3, SACK1D, SYNM, TNRC18, STK4, CD53, SORCS1, SUSD1, GFRA3, EFEMP1, MAGEE2, SH3PXD2B, FGD1, CNFN, PENK, POU3F2, IQSEC1, GCLC, PDE1A, PRKCQ, SLC22A4, MGP, TNFRSF25, SEMA3F, CAMK2A, R3HDM1, MBNL1, SLN, STRA6, GRAMD2B, SLC12A8, CPM, FRA10AC1, SDK2, USHBP1, PERP, ATG10, ASIC4, FAM221A, C1orf21, IGFBP1, ALX1, ERP44, PDE3B, SCARA3, PCDH20, MBOAT1, BCL2L13, FAM167A, HHIP, SLITRK6, KCNT2, LPP, TMEM163, GPR146, GRM6, TC2N, CLCA1, AMMECR1, PTCH1, ELL2, PTPRM, DNAJB5, LRRC3B, SELENOP, ZSCAN32, NXPH2, TMSB15B, TMEM121B, VOPP1, DUSP5, CHRNA3, CRACD, PAFAH1B3, SPRY3, TSTD2, PPP1R1B, MYLIP, ITGB8, AKAP14, FBXO2, PTGDS, RBFOX2, DCAF12L1, ANXA11, ZNF12, PWWP3B, GLIPR1, LALBA, SCN1B, ADCYAP1, MYH14, CD300LG, FOLH1, PODXL2, RAC3, ASIC2, TMEM144, CNDP1, FAT3, IGIP, SPINK13, DDO, PPP1R1A, ACVR2A, CMTM3, ARHGDIB, SH3TC1, BCAS1, NAALAD2, PROCA1, IGSF3, CYB561, SPSB1, CABP1, GRIA4, ANKRD40, EPHB2, TRIM23, NLK, TUBB1, ZBTB7A, ESR1, APOC2, LTN1, LIN52, AMPD3, PDE4D, AFF2, EREG, ST8SIA5, NTSR1, NDE1, POLR2D, HRH3, CACNA1G, BKGD, BAK1, MYCN, MCM3, PTGDR, RPS2, TTC28, EDA, GRWD1, LGI3, HOMER2, IL6ST, FGF2, PIPOX, MATN1, REEP3, CD58, CD22, PDK3, TPST1, EFNA1, SGMS1, KCTD9, SEC14L5, ODC1, FAAP100, GJB2, PRELP, DPP4, MAOA, GPX7, RIOK1, RGN, BOC, SLC46A3, CHML, IRF2, CBR3, PPIP5K1, SOD2, IFT122, SULF1, PLP2, LAMC1, TTC5, MYC, FGF11, ABCA9, JRKL, CYB5B, PTPRN2, EDNRA, CNTN1, BTG3, CPS1, LIMS1, ARHGAP18, METAP1D, ST6GALNAC2, ZNF347, HSF4, HMGB2, CFAP300, DEPDC7, PDLIM5, ABTB1, COL3A1, C1QA, IL34, LILRA2, CCNG2, CCDC39, API5, CELF1, CACNG4, LRATD2, ALDH8A1, PSRC1, RALA, CFAP61, KLHL24, RNF2, NFIC, PSMD12, BCAM, LRRK2, CD59, PIK3R6, LRRC55, TDG, MARCHF4, EPHA8, CREBL2, ADGRG2, FNDC1, MRPL38, KLF6, DOLK, LYVE1, SAP30, CRMP1, NKIRAS2, PIP5K1B, SLC16A2, CCNB1IP1, HNRNPD, PALMD, ZDHHC12, FYCO1, THBD, CCDC28A, ZBTB16, AKR1C2, NECTIN1, ANO2, EHHADH, GLIS3, PARP3, CA2, SEMA4G, NT5DC1, ARSJ, MAST2, GSN, SNAP25, BEND7, DGKG, GPR6, NRSN2, TFCP2L1, NNAT, NEUROD6, C1orf54, TFDP2, TMEM169, PIK3IP1, FABP7, RND2, TNN, RBM28, TG, ASXL3, LPIN2, SYNE1, HAMP, MAPRE1, DYRK3, LIMA1, PHF20L1, SLC25A45, RRP36, PPP1R1C, AKAP12, STK3, LNPK, KLHL32, SLCO1A2, MOB3B, PTGER4, DUSP23, CLDND1, SH2D6, CCDC28B, PEX5, BTN3A3, GCNT2, IFIT2, BCL11A, NR4A1, CYP21A2, MEGF6, DEPTOR, SPARC, NRP2, AQP1, AHNAK, LOX, GNRH1, ETV1, CSPG5, COL1A2, NMB, EFNB3, TUBB, TMEM182, PAK1, CCDC88C, IGFBP5, PM20D2, KLF7, CRTAC1, GCH1, SNCG, SNX29, TTBK2, CAMK2D, SLC7A14, ACTA1, SLF1, SLU7, NTF3, ULK2, CYP39A1, NUAK1, NAV1, ARPC5, AHI1, KCNAB1, KRT77, AFDN, DPYS, SLC16A9, CLDN11, DCDC1, FIGN, TPPP, SEMA5B, GRM8, RASA1, HMGA2, ATF3, SCAF11, GAPDHS, LRRK1, SLC25A34, DSG3, CDCP1, MPL, ARFGAP3, MPHOSPH8, UCK2, RFX4, ARHGAP33, PPM1A, ABCC9, EPHB1, MPZL1, GSTA1, SLITRK2, GCOM1, ANKRD28, NAV2, PLEKHF1, LZTS1, ENPP6, MKX, HTR7, ELN, ARRDC2, LRRC7, RELT, MLPH, APLN, ST8SIA2, CD44, ZCCHC18, CD2BP2, DTX4, SAMD12, ANKRD34C, IL17RD, GRM7, ZBED4, DCX, MAFF, CXADR, RO60, ETNPPL, KCNK1, ANKFN1, HSPA4L, LCORL, RASGEF1C, BHMT2, DUSP3, FBN3, PPEF1, C16orf89, CHST11, CEP55, PLSCR3, NCKAP1L, PRRT1, CEP85, NAV3, ACVR1C, TRPC4, IMPG1, GPR161, TRIM46, LDB3, ZNF367, CCDC184, PRSS12, SEMA3A, NSD2, DOT1L, BCORL1, TGFB1, RPP40, LTK, IFIT3, ASL, TAX1BP3, TBC1D4, ARAP2, DPYSL5, MDFIC, FAM149B1, MMP28, CDH1, TUBA1C, CNTNAP3, WFDC2, SEMA4D, CD163, MEF2C, KLHL31, FGD5, WWC1, LRRC32, SOX4, RHOV, TJP2, MMP3, KLHL1, SPAG5, UBE2J2, BCO1, CELF3, SLC26A8, ADAMTSL1, SMAD5, CRIP2, BCHE, ALOX12B, CLCA2, UEVLD, RERG, HLCS, CCDC7, CD248, TRPC6, CNBD2, SLC30A10, PHF10, THSD4, LRRC1, IHO1, DGKB, MAP3K6, PGLS, PLEKHG4B, CAV1, HPGD, PCSK6, CAMKK1, ST14, POLQ, APOLD1, SNX30, GPRIN1, EPCAM, ORC6, CDK18, CHAC1, EFHD2, CENPA, PTPRG, POU2F3, DAB1, UBE2B, ADGRF5, C12orf56, COL5A1, CYS1, DTL, GAB1, TP73, MYRF, JPT1, SCN9A, MOG, BMP8B, UQCRB, IL18R1, AIFM2, HBEGF, CLBA1, HS6ST1, PRKD3, HPN, NASP, GPR153, HGD, TLCD3B, SLC5A11, AQP8, PTN, PDK4, LRRC61, S1PR3, ITPKB, PAM, UBE2C, KCNH2, AMER1, KRT5, TMEM107, ADAM19, ADA, RHBDL3, SYNPO2, GTF2IRD1, CLK4, KIF5B, GP5, LAMP2, CD34, COQ7, TSPAN14, CRIM1, CDH19, IGSF10, F2RL1, REEP1, TMCO4, WIPF3, CACFD1, BFSP1, RASGRP3, TAFA1, WNT4, PRR18, PDZD2, KRT1, SMPD3, FGFR1OP2, SORD, OTOS, ZNF436, EDIL3, TBC1D15, HTR2A, PTMS, RORA, MARCKSL1, MFGE8, RASSF8, TLE1, CYFIP1, VANGL1, NFE2L2, PAIP2B, SH3RF2, GRP, GABRA5, HOGA1, CCNJL, RPRM, IRF6, ABHD3, REM2, STEAP1, EYA4, SGCG, NREP, MLLT10, SPINK2, TRPM1, ZNF831, APOE, CX3CR1, ARSK, SYNE3, PAPLN, R3HCC1, OIP5, PDPN, CLDN1, ZDHHC2, PLEKHH2, ZNF782, CABLES1, CARNS1, TMEM108, SLCO2A1, TRAIP, CPXM2, HK2, TAF9, ATM, BAMBI, PPP1R17, GOLPH3L, C22orf23, RGS17, AOX1, IGFBP6, QPCT, FN1, PCK2, TSHZ2, COL4A3, RGS10, MYADML2, MGAT4A, KLHDC8A, LAMA2, SLC1A6, ENPP4, TUFT1, CASP8, FMO2, DNAJC21, MITF, MOV10, XCL1, CALB2, ZMAT3, PPP1R14C, KIF5A, KIAA1217, KDSR, EIF4A1, RAP1GDS1, ZEB1, PPFIBP2, CSF1, SBK1, SLC16A6, HS3ST1, NBR1, ALDH1A2, COL12A1, EIF2AK2, SLC24A4, VPS13C, PRMT8, ZBTB18, LAYN, COL4A1, NCAM1, KCNJ10, EVI2A, CTNNA3, TMSB15A, FCN3, SCMH1, FPGT, TESPA1, CRABP2, LRFN4, MARCHF9, DGKD, RASSF5, ANGPTL1, ROR1, DUSP16, ZNF311, JUP, CYP27C1, FXYD1, FOXM1, KIF21B, TET1, CCDC81, BDH2, LRIF1, DOK4, TPD52L1, MARF1, AVIL, TRMT9B, PCDH12, MTUS1, TAMM41, ZBTB7C, DPPA2, NR3C2, ADD2, PIWIL4, CFAP206, NPR3, PLCH1, PGGT1B, SNAI2, PRDM2, ZNF254, KCNA2, SEMA3C, ZNF585A, SRGN, TRIB2, PDCD2, CDH3, KCNS1, PHF19, TTR, BEAN1, RAB11FIP1, GNG7, HERC4, IGF1, P3H3, BMP8A, MRPS14, TOP2A, SH2D4B, OLFM4, ZNF480, CHI3L1, HSPG2, FZD10, PEX3, TAC1, VANGL2, NID2, C1R, HMGCS1, GSTO1, SLC24A2, IGF2BP2, ILF3, TM9SF1, C10orf90, ERBB3, TMTC1, TUBB4B, TTLL11, ACTN2, EEF2, CNTNAP1, NCOR2, NDST4, TMBIM1, SLA, MYOT, CCL2, TET2, MAN1C1, FJX1, SMIM43, RHOQ, TKTL1, ANKRD50, FAM81A, LGR5, FAT4, MPV17L2, PAMR1, TMEM95, ZYG11A, RILPL2, PRKACB, CRISPLD1, MEX3A, AFAP1, WDR1, LPAR2, ITGB7, GMNN, SIX4, CCNE2, ZNF154, NEK7, CBY3, PVALB, SLC30A3, GFUS, SEMA6A, TSPAN2, SPTBN1, SDK1, CENPC, AIF1, SHB, TNC, DPYSL3, ZNF837, PRUNE2, BCL2L11, RANBP3L, KLHL14, HLA-DMB, ATAT1, EPB41L5, FAM117A, PLK4, HES6, MBP, NCOA7, ARL9, PXDN, OGA, FLRT3, PPP1R16B, MAP6, SLC26A7, COL5A3, MRO, DUSP26, MXRA7, LSM11, TACR1, SPTBN5, HSD11B2, ATP4A, FAM174B, SBF2, CDH7, DOCK5, GMEB1, DDIT4, EXOC6, NWD2, SYT2, CDH6, RIMKLB, CYP4V2, SDAD1, CLGN, KDM1A, TSPAN18, PRRC2C, TSHB, BEND3, SEPTIN12, RHOBTB3, SEC14L2, PPDPF, ENPP2, SPART, PLA2G5, PPP2R1B, SLC2A12, LDAF1, GPR26, PAPSS2, RELB, RERGL, ZDHHC9, FRMD3, KIF2A, KITLG, DRC11, EPHA7, ARHGEF2, IGSF22, INHBA, CACNA1B, SNCAIP, CDH11, BBX, MYO16, ZNF428, ZNF426, LTBP1, GPR37, GADD45B, ASCL1, AGBL5, SELPLG, PDE8A, GULP1, CHD3, CA4, KIZ, SLC16A1, CIMAP3, OLFML2A, ATG13, JMJD6, CITED1, FEZF2, SLC17A6, TDRD9, MYCL, CEP83, KIF25, LPCAT2, DHRS13, NIPA1, GNA14, SPHKAP, CAPN6, PAPPA2, TPP1, SLC1A4, SDS, NPY2R, DOCK6, SYN3, STAMBPL1, MACC1, LCOR, PRCD, STXBP6, CXXC4, CA14, MYO5B, HSPB3, ACVRL1, LGALS14, NFIL3, PLPPR5, LAMB1, CRTAP, LTBP4, DDC, ENPP5, PRELID2, ZNF704, CFAP20DC, GPC1, NUMBL, OSGIN1, SLC13A3, SNTB1, FNTA, COMMD9, PRR15, ARID5A, ARL5B, ATOH8, LARS1, SYT3, FBLIM1, DNMT3B, NLGN3, HTR1D, ACLY, NIPAL3, PAQR8, CALB1, PGD, PIK3R3, PPP1R3E, KIF13B, SLC39A8, UACA, ERC1, SLC39A12, SMAD6, RFTN1, RAC1, WIF1, WNT7B, NACC2, ANKRD37, SLC25A32, FOXP4, ROR2, AGRN, LNPEP, HAS2, PTPRB, TEKT1, ZNF488, POSTN, SOX11, DOCK9, SNX7, CYBRD1, LONRF3, TRIM66, PPP2R3C, MEOX1, ATP2B3, CCDC69, IGSF9, RSAD2, SRXN1, ZNF662, ECE2, CA12, SPP1, ANXA1, FOXS1, GATA4, ITGA3, LHFPL3, MT1X, TM7SF2, OGT, EOMES, ADAMTS9, RBM48, IRAG1, SLC7A9, NAGA, PTGS2, B4GALT2, LOXL2, NANOS1, PLEKHB1, COG2, NCAPG, PIK3C2B, FAM13A, SLC9B2, ZIC3, SRBD1, GPR173, ITPR2, PLXDC1, NKAPL, SLC44A1, TMT1B, CSRP1, SRPX2, PAQR6, CADPS, ANLN, ANKRD45, CAPSL, AKAP6, DERA, BMP4, SFT2D1, SSH3, TF, COBL, NR3C1, RLBP1, P2RY12, KNDC1, CA9, EML6, SGK3, ZNF608, LGI4, BMP6, FBXL14, DCBLD2, ZFP69B, TMEM131L, LPAR1, VSIG4, OPALIN, SPESP1, TLCD4, PHKB, HSPB6, ABCD2, CPXM1, RXFP1, ANKRD13B, NT5DC2, MYO10, TOP3B, SLC36A1, NAPEPLD, IGFBP7, OLAH, AHNAK2, H2BC5, TRH, SLC14A1, HLA-DRA, TNXB, H1-2, EFHD1, TUBB3, KCTD4, RANBP17, LGALSL, POPDC3, HAPLN4, NCAM2, MOBP, WIPF1, SRD5A1, KCNA1, EIF5A2, CAMSAP3, GPR83, SEC22C, MYSM1, ELOVL7, MEST, NUP93, MAN2A2, MIPOL1, SNTB2, CSRP2, LDLRAD4, FGF1, GPR180, FOXO4, CCDC40, ZNF44, CPEB1, SLC45A3, LIFR, CNTN2, MDGA1, LINGO2, ARRDC4, PARP12, AKAP7, FA2H, SMARCD1, HFE, ADAMTSL4, MANEA, SEC61A1, C21orf91, MIGA1, KCNJ2, KCNIP2, SNTG2, CYGB, CD93, ADAMTSL3, EXT1, TUT7, CNP, ISLR2, BAG3, KIF26A, RASL10A, TTC9B, CLIC5, FCRL3, GPC2, FAM133A, PTGER3, RNF6, CD180, FRMD4A, PACSIN3, NECTIN3, CLMN, E2F3, PNKD, CHORDC1, VAMP1, KLK7, MCOLN3, CCND2, PKN1, RAB11FIP5, COL4A2, TAF8, MCHR1, CARTPT, SLC44A3, KLK6, MDM4, SYTL2, CRB1, NBN, CNIH4, RASGRP2, MYLK, FLVCR2, TSPAN16, USP54, SOX3, C1QTNF2, CTXN3, COL24A1, ENPEP, GNG4, PIR, IGFBP3, RHEBL1, NXPH4, SGCD, SLC4A3, MFAP2, EPHA5, AGR3, NYNRIN, FZD5, GJB6, PEG10, ABHD5, PTK2B, MEGF10, BCAR3, FRMD6, TNFRSF11A, CREB3L4, MED14, GRB14, FABP3, GDPD5, DYNLRB2, MTHFD2L, ITPKA, KDR, TNFRSF10B, KCNC1, HCN3, RGS9, CTDSPL2, TRIM59, PTPN2, PLP1, SLC24A3, EPOP, S100A14, GCLM, COL6A3, SMYD2, PCDH11Y, GJB1, LMO4, GDF10, N4BP2L1, ATP10A, NTSR2, HSPB8, TMEM33, APOC1, C3orf52, COL15A1, DPF3, VIT, MMP15, HMGB3, IRF8, PCED1B, ADORA2A, LPA, ST3GAL6, KANK1, CHRDL2, GPR21, ZNF639, ST6GAL2, CES1, MTLN, ADORA1, STK32B, SPR, COL25A1, SOSTDC1, EXO5, RBBP4, PGGHG, INAVA, UBXN10, ARK2C, ITGA9, PEMT, DMRTA2, RIOK2, DCDC2, PTPRO, TMEM243, CD74, DYNC1I1, NICN1, PARP6, NUSAP1, STMN1, CBX2, PLEKHG3, AGPAT4, EIF2B5, H4C11, ARHGAP28, AUNIP, PTX3, PDP1, FST, NRAS, CCDC3, SPTBN4, APRT, HABP4, HBP1, FNIP2, SULT1C4, KCNQ3, NINL, ADAMTS1, TGIF2, STAC2, WDR17, NFKBIA, PPP3CB, SLC37A4, FHDC1, S100A4, ITPRID2, RBM8A, SDCCAG8, TCF7L2, EGR1, PDGFRL, NOL3, CRADD, NECTIN2, TMC7, MYO1D, INIP, ECSCR, ZNF814, AR, C8orf33, NYAP1, NKAIN4, HSD17B14, PLA2G15, MAPK8, ITPR1, ASB8, OTUD7B, VPS13A, RTKN, STOM, MAEL, ADAMTS6, MARVELD1, RIT2, ELMO1, ARL4D, SEPTIN10, NSUN7, ATP6V1A, KCND3, DKK2, PLAG1, PLAAT3, HHIPL1, ALDH4A1, CDC14B, TMEM196, PTPN13, CFL2, CYTL1, GRIA3, CDH12, HYCC1, THAP10, ITCH, ARHGAP15, PPP1R36, VPS37B, S100A6, CNIH3, EPHB3, RIOX2, TRIM22, DOK5, CPNE9, KCTD16, COL4A4, TANC1, FAM199X, JAK3, CBR4, PARVB, TOR1AIP1, KCNAB3, PKHD1, ABI3BP, GPR12, IMMP2L, ARHGAP35, RTKN2, THBS1, TES, PPL, LACTB2, RBP7, BHLHE40, CELF2, RIMS4, DAND5, IL1R1, TMEM176B, CIMIP2A, SLC35F3, SVIP, KCTD15, SEPTIN4, CREBRF, ADARB2, RAB27A, CTRL, MASP1, DNAH2, APBA2, MROH7, AK9, HECTD2, SLC39A9, DOCK4, NEU4, SOX17, SC5D, SLC47A1, LYPD6, STK17B, CRYZ, SPRYD7, AHCTF1, LINGO1, CPNE6, GRIN2D, MSTN, RAB3IP, AKR1C4, IL1RN, MKRN3, CYP26A1, LY86, PNRC1, JADE2, ERMN, ECHDC2, BHMT, ADGRL3, ABCC4, NFATC1, IVNS1ABP, L3MBTL3, NTS, PRSS16, H1-3, PLLP, CATSPERE, CRYAB, MAOB, RNF144B, MTMR11, KDM4B, ARMCX5, OARD1, SEMA3E, LRRC17, PLXNC1, NCKIPSD, USP8, MPP7, STC2, ELK4
Column: supp_ddv166_ddv166supp_table3.xlsx-Regional_DEX_list-Gene_Symbol_Human
Caption: Supplementary Data

Genes (6): C3, C5, C7, C6, C2, C4A
Column: supp_ddv166_ddv166supp_table2.xlsx-Cluster_DEgenes-Cluster; supp_ddv166_ddv166supp_table2.xlsx-Cluster_GO-Cluster
Caption: Supplementary Data

Genes (780): NT5DC2, MDH1, PEPD, MIOS, ESRRG, ADAMTS9, DNAH9, GID8, DPP10, MRTO4, TEX10, SLC7A6, HNRNPDL, TLCD3A, RASD2, THBS1, TDRP, MTCL1, ZSWIM7, PAQR4, PCP4L1, PPIE, CD99, DGKD, OPRK1, NKAIN1, UTRN, FGF11, LPAR2, NKIRAS2, NCOA6, ZFP69B, LMBR1L, GLCE, OPN3, DRC9, DYNLT2B, PARM1, KCTD15, NOL11, SYNCRIP, SRSF12, ACSBG2, BAMBI, OSBP2, IMPDH2, MARCKSL1, RTL10, IGF2BP3, CADM1, AQP3, SERPINA3, VOPP1, RGS7, GNRH1, GRIN2D, REEP1, AGRN, DNMT1, C6orf141, COL4A1, CTTNBP2NL, RUNDC1, MCU, SMAD2, IRAG2, NLGN4X, CCDC186, TSPAN16, RAB26, C1orf115, PCOLCE2, EGR2, PAGE4, NIFK, EPHX4, APC, MEX3A, MAP6, DRD1, DCLK2, CACNA2D2, ORC6, ZFP36L1, ART3, TENM2, RIMS3, PTPRZ1, ATRNL1, COCH, KIF21B, TTC39B, RUBCN, CERS5, RND1, BZW2, RPRM, PAK5, MYO10, PKP2, NCAN, PRDM4, HMGA2, TRIM9, BCL11A, DENND2B, SRPK1, PAK6, NELL1, PTPRG, TAC3, CPNE2, CASZ1, PRKCB, ILF3, EIF4G1, SLC22A23, PAFAH1B3, KCTD4, LPA, CERS3, OIP5, RAB34, TLE4, CUX1, ERCC2, DLG3, ATP2B2, ZCCHC12, DRD2, GABARAP, CSRP2, TSHR, PLCH1, KLF7, ZNF436, PGLS, APRT, WDR1, FAM131B, HAPLN3, FZD10, SEC61A1, NRAS, KCNA5, NGEF, RPLP0, PRIMA1, SLC35F2, KLHL2, GNG12, SEMA6D, TXNDC11, PKNOX2, ZNF711, KCNH5, PROX1, SLC39A14, MPPE1, COMMD2, GPX7, ANK1, CLBA1, R3HCC1, DTL, TMEM218, RPS6KA5, RALGPS1, CD44, AQP4, SEMA5A, SECISBP2, MARCHF1, TRPV6, ROBO1, ENAH, ZIC1, HDHD5, TUBB3, ARHGEF26, SARM1, KCNS1, LNX1, PTPRD, LRRN1, HR, ONECUT2, GPX2, RBM20, PUDP, EPHB6, FOXK2, PPP2R2A, TSPAN3, NSUN2, COL4A2, KANSL2, PCSK1, CITED2, SLC32A1, TRERF1, HECW1, ATP2B4, TDRD12, XPNPEP1, OAS3, CCDC28B, PPP1R1C, ELOVL6, AGTPBP1, MARCHF4, PLPP4, SOX4, TMEM255A, CNIH2, FBN3, SKAP1, SLC5A7, ASTN1, PEX5, IGF2BP2, RAP1GAP, ANO3, FSTL4, RHOQ, LATS2, SLC7A4, LARS1, ARPP21, MYD88, GYG1, TRIM36, PWWP3B, RALA, OTOF, WHR1, RDH12, CPNE9, MYB, FMN1, PRPS2, TSPAN33, GPR88, SLC2A13, SMOC2, STMN2, CTNND1, CSPG5, KDM1A, MED14, NCK2, NCAPH, PARD3, FIGN, HLA-DMB, ZBED4, KISS1R, PFKFB4, RUNX2, BZW1, PABPC1, ZBTB21, BBOX1, RRAS2, KHSRP, PMEPA1, KIF5C, TNNI3K, ZCCHC18, PDYN, PDCD2, HAPLN1, CD93, DOK5, NSD2, MAPT, CBY3, BCL9L, DLX6, SYT13, ACTL6B, ST6GALNAC5, DOCK6, MKX, KDM2B, FJX1, MPZL1, SRGAP2, NPFFR2, USB1, WSCD1, SFPQ, PAPPA2, AAR2, CDC5L, EXT2, MAP3K13, PCGF3, RELN, IER5, ETV5, TMEM163, ELAVL4, AGBL5, KCNB1, MAB21L1, STMN4, ZFHX3, METTL21A, ELAVL3, ASB13, TRH, RORB, DIP2C, DPYSL5, HNRNPA0, COL1A2, IPO9, DNAJB5, NFKBIE, SMPX, PYCR1, EFNA5, GPC4, PDE6H, IER2, LIN28B, ENPEP, SLC27A2, MAPK7, MYCN, MYC, TBC1D7, MORC4, SDC2, TESPA1, PRUNE1, CABP7, ZFHX4, NCAM1, PDE6D, TSHZ3, NR2F2, GABRA4, LXN, HS6ST2, ASB5, ITGA8, KDM4B, TMEM130, JPT1, ZNF428, SLC2A6, CYP27C1, AIMP2, POU6F1, TMEM120A, TSHZ2, RTP5, ZNRF1, SCN1A, PPARGC1A, SLA, OSBPL1A, DYRK2, RBM12, GARNL3, C14orf132, TMEM47, LHFPL4, RGS14, CBX3, PLCB1, TSPAN14, SSBP3, CRABP1, CHCHD5, SULF2, PHTF2, HTR2A, DACT1, KCNIP4, CACNG2, DIRAS3, DACH1, COMMD1, PTP4A1, GJC1, PDS5B, PXDN, LPCAT1, CPS1, BRD3, OSBPL10, PRKAG2, KCNN2, COQ7, PEA15, ZNF154, PTDSS1, COL25A1, MAFB, PDZD2, CUX2, SATB2, TOR1A, GALNT16, ADCY5, ARHGEF6, FAP, SET, PPP2R1A, SHROOM2, DCLK1, ACBD6, TRPC6, ARHGAP32, THPO, FERMT2, FAXC, VIPR1, TUBA1B, SYTL2, WIZ, ARL8A, PBX3, USP2, STAB1, ARHGAP44, ROBO2, GFUS, GASK1B, SLC27A6, LRRC4, PALLD, PLA2G15, EIF4E2, CTPS1, ZMAT4, SERBP1, MARCHF9, PTPRO, SLC29A1, CDK5R2, NLRP1, CDH6, ZDHHC2, KIDINS220, CACNG4, TMEFF2, AP1S2, PPP1R14C, PACS2, DPYD, KALRN, RBMS1, KCNG3, COTL1, CECR2, FBXW7, EEF1AKMT1, GPR173, NLRC3, IFT122, KCNS2, WFS1, CREBBP, VCAN, XPO5, TDG, BCL11B, VWA5A, IQGAP2, RSU1, GSTA4, ASXL1, RSPO2, DPYSL3, C1orf87, REC8, IPO5, AGFG1, BIRC3, ARC, TDRD9, VSTM2A, TSPYL5, PRPF38A, PTGR3, HIVEP2, VAV2, DDX56, PTP4A3, TFAP2C, DPYSL4, COL3A1, LRRC8B, PCDH7, CCDC167, ARPC3, SNTB2, TPBG, HTATSF1, BEND3, RADX, GFAP, DAG1, TSPAN18, RXRG, PROM1, NEO1, TUBB, TAF9, PPDPF, ATP13A5, ATAT1, COL11A1, FBXO32, ADGRL1, RGS6, MAD2L2, ZNF512B, BMAL1, GNL3, SYTL5, SCAMP3, AGT, ELL2, C8orf33, IPO4, ARFRP1, MEIS2, ZBTB20, SYT3, NADK, IL11RA, LCP1, SLC27A3, SIK2, FRMD3, RGS8, ZNF300, RASAL1, SLC1A6, SYT6, PPM1G, EMC8, SYNDIG1L, CACNA1A, POLR1D, YBX1, MLC1, CACHD1, BTBD8, OSBPL6, DCX, SCMH1, ATP2A2, TTC5, DDAH1, ASAP1, EGFL6, NAV2, EIF4A1, LMO1, SHROOM3, TXNDC15, FAM120C, KCNK3, UBE2J2, PTGS2, MOSMO, FN1, THOC5, ZNF585A, TBR1, CCDC148, FBL, LIX1, GDPD2, FZD7, PVALB, DOK4, GFRA1, PHLDB2, ARHGAP15, LRRC42, GOLM1, CXCL12, CAMTA1, TMEM132D, GAD2, ZNF678, TBC1D14, NHSL1, IGFBP5, TNC, ARMCX5, ULK2, ZC3H8, NAV1, FBLIM1, COA7, MYO16, WIPF3, HSPA14, SCAI, ZNF689, PLCB4, GMEB1, PPP4R1, CAMKK2, ATP5MC1, ADORA2A, RANBP2, CARHSP1, WDR18, TMSB15B, VSNL1, KDR, TBC1D22B, KRT1, LIN7A, SOX1, PRSS12, NECAB3, EIF2S2, CHODL, CIAPIN1, PIK3R1, KBTBD2, HIF1AN, FKBP1A, STRA6, POLR2D, HNRNPU, PDE10A, PITPNM3, TRPC3, STRBP, INPP5A, H1-3, SEMA7A, KMT5B, GFRA2, ADGRA3, KLF9, IL17RD, PACRG, NEK6, RMND5A, UBE2A, RIT2, MARCHF6, ATXN1, ZNF516, TRNAU1AP, FAM114A1, ERP44, GNG7, NASP, PRKCH, ADD2, CXADR, NTS, LAMC1, ST8SIA2, PTPN5, CRMP1, PARP6, MAML2, APC2, HHIP, LRRC7, TIMM8B, TRO, MAZ, TSHZ1, ABHD5, HMGB3, MAPRE1, RGS9, ATXN10, NGRN, DOLK, NKX2-1, TMSB15A, CD24, CD248, SLC12A3, ZNF135, SKIDA1, TCF12, GABRA1, PODXL2, ZNF521, CIB2, RGS2, LPIN2, GGH, ISLR2, JAZF1, GPR6, SOX11, LITAF, INPP5K, RBP4, ANKRD13B, COX5A, PCDH12, PIK3R2, PPP1R1B, TET1, PENK, KNOP1, LRFN4, UCK2, CAMSAP1, CTDSPL2, RNF175, UBE2L6, RACGAP1, RGS4, KLHL5, TOP2A, SLCO2A1, CAMK2G, BTG3, SMARCA4, PLK4, TMEM131L, PGAP1, ZC4H2, MBOAT7, KCNC3, BUD31, DRAXIN, KCTD12, ARF6, VEPH1, FAM13B, ARHGEF17, EGR1, SLC35B1, COL1A1, SERTAD4, DUSP14, NID1, FABP3, TMEM108, PRR15, LRFN5, GABRB1, DACH2, VAV3, ABCC3, SH3BGRL3, AMIGO2, PER2, HIKESHI, MAPK13, RALYL, INPP4B, GPX3, CACNA1H, PPIH, MMP15, ODC1, FBLN7, SIAH3, SNUPN, ZNF831, SCD, COQ2, FBXO42, UBTD2, UBE2J1, DTNBP1, CA7, RARB
Column: supp_ddv166_ddv166supp_table2.xlsx-Cluster_DEgenes-Gene_Symbol_Human
Caption: Supplementary Data

Paper: PMC4492396
